Paper: PMC11743088
Source: Rummagene, which extracts columns of genes from supplementary tables. Genes are given as human symbols even where the study used another organism, and not in the table's order.

Column: mmc1.xlsx-DEGs_ExpressAnal_Jan_28_15_47_2-Name_GeneSymbol
Genes (1013): ABCC11, ABCC12, ABCC2, ABCD2, ABRACL, ACACB, ACAN, ACMSD, ACOT7, ACR, ACTC1, ACTG1, ACTN3, ADAM11, ADAM21, ADAM33, ADAMTS2, ADAMTS3, ADAT3, ADCYAP1, ADGRA1, ADGRF1, ADGRG4, ADGRG5, ADIPOR2, ADORA2A, ADRA1D, AGAP9, AGBL1, AGBL4, AHNAK2, AJUBA, AKR1C2, ALB, ALDOC, ALOX12B, ALOX15B, ALPL, AMIGO2, AMIGO3, AMY2A, ANGPT1, ANGPTL4, ANKRD24, ANKRD37, ANKRD40, ANLN, ANO2, ANO3, ANXA6, ANXA9, AOC1, AP1S1, APOBEC3H, ARC, ARHGAP36, ARHGEF38, ARK2C, ARL4D, ARMC12, ARMCX5, ARRDC2, ARRDC5, ASAH2, ASB16, ASB9, ASCL2, ASMT, ASMTL, ASPRV1, ASS1, ATAD3C, ATOH7, ATOH8, ATP1A3, ATP2B2, ATP2B3, ATP6V1E1, ATP6V1G2, ATRNL1, AZGP1, BAAT, BASP1, BCAT2, BDNF, BEND5, BEX1, BEX2, BEX4, BEX5, BFSP1, BHLHE40, BMP1, BOK, BSCL2, BTC, BTNL8, BZW2, C11orf16, C11orf21, C11orf87, C12orf42, C16orf90, C17orf107, C17orf58, C17orf67, C1QL3, C1orf226, C1orf94, C20orf144, C2CD4B, C2orf80, C3orf80, C6orf118, C8orf88, C9orf153, CA12, CA2, CABP1, CACNB1, CACNG1, CACNG3, CACNG8, CALM2, CALML4, CALY, CAMK1G, CAMK2A, CAP2, CAPS, CARTPT, CATSPERH, CBLN4, CBR3, CCDC102A, CCDC154, CCDC17, CCDC184, CCDC78, CCDC89, CCK, CCKBR, CCNA2, CCNE2, CCP110, CD244, CD248, CD38, CD8B, CDC7, CDCA5, CDH12, CDH5, CDK11A, CDK18, CDK5R2, CDKN2C, CEL, CEND1, CEP295NL, CFAP184, CFAP57, CFD, CGN, CHGB, CHML, CHN1, CHRM1, CHRM3, CHRM4, CHRNA10, CHRNB2, CHST3, CHST6, CIDEA, CIMIP6, CISH, CITED1, CKM, CKMT1A, CKMT1B, CLDN15, CLDN34, CLDN7, CLDN9, CLEC10A, CLEC18A, CLEC18B, CLEC18C, CLEC2L, CLEC3B, CLGN, CLMN, CLSTN3, CNTF, COL12A1, COL24A1, COL25A1, COL26A1, COL27A1, COL5A2, COL8A2, COPS7A, CPA1, CPA2, CPAMD8, CPLX1, CPLX2, CPM, CPNE5, CPNE6, CPT1B, CPXM1, CR1, CRACDL, CREG2, CRH, CRIP3, CROCC, CRYAB, CRYBB1, CRYM, CSF1, CSF3, CT55, CTHRC1, CTNS, CTRL, CTSO, CTXN1, CXCL10, CXCL11, CXCL2, CXCR1, CXCR2, CYP24A1, CYP26B1, CYP2C8, CYP2D6, CYP39A1, CYP4F11, CYTL1, DCLK1, DCT, DDIT4, DDIT4L, DDTL, DEFA1, DEFA3, DEMA1, DGKB, DHDH, DHFR, DHRS11, DIRAS1, DLD, DLG3, DLGAP1, DLGAP2, DLX1, DLX4, DMRTC1B, DNAAF8, DNAJC5G, DNAL4, DNASE1L2, DNM1, DNMT3L, DOC2A, DOCK5, DPP6, DRC5, DRD5, DRGX, DRP2, DTD1, DUSP4, DUSP5, DUSP6, DYNC1I1, DYNLT5, E2F3, EEF1A2, EFHD1, EFHD2, EFNA3, EGR1, EGR3, EGR4, ELANE, ELAVL4, ELMOD1, ELN, EN2, ENC1, ENO2, ENPEP, EPCIP, EPHA5, EPHB6, EPS8L3, ESPNL, ETV4, EVC2, EXOC3L1, EXTL1, F3, F7, F8, FABP1, FABP5, FAM133A, FAM151A, FAM156B, FAM162A, FAM163B, FAM167B, FAM174A, FAM222A, FAM229A, FAM47A, FAM81A, FANCB, FAT3, FBLN7, FBXW7, FGF9, FH, FHAD1, FITM1, FJX1, FKBP5, FLCN, FOSB, FOXC2, FOXJ1, FOXO4, FREM3, FXYD3, FXYD7, FZD9, GABBR2, GABRA1, GABRA2, GABRG2, GABRR2, GAD1, GAD2, GADD45A, GAP43, GAS2L3, GCNT4, GDF11, GDPD3, GFRA2, GJA5, GJA9, GJB5, GLP2R, GLTP, GLUD2, GMNC, GNA14, GNA15, GNG3, GNMT, GNRH1, GOLGA6C, GOLT1A, GOT1, GPCPD1, GPM6A, GPR150, GPR3, GPR78, GPRASP1, GPRASP2, GRIA3, GRIN2A, GRM8, GSS, GULP1, GYPC, GYS2, HAPLN1, HAPLN4, HCN1, HCRTR1, HCRTR2, HEATR9, HEBP2, HES1, HES4, HES5, HEY1, HGFAC, HIF3A, HINT2, HIP1, HK1, HMGB3, HMGCS1, HOPX, HPCA, HPRT1, HS6ST3, HSD17B1, HSD17B8, HSPB2, HSPB3, HSPB7, HTR3B, HTR3E, HTR6, ICA1, ICAM5, IDH2, IFITM1, IFNL1, IGF1, IGFBP1, IGFN1, IHO1, IL12A, IL12RB2, IL16, IL1A, IL1R2, IL33, IL36R, IL3RA, INA, INHA, INSM2, IP6K3, IPCEF1, IQGAP3, ITGA10, JADE3, JMJD6, JUNB, KANK2, KAZALD1, KCNB2, KCNE5, KCNF1, KCNJ4, KCNK4, KCNQ5, KCNS1, KCNS2, KCNV1, KCTD14, KDM4D, KIAA0319, KIAA1549L, KIAA1755, KIF17, KIF19, KIF1C, KIF2B, KLF15, KLHDC9, KLHL17, KLK14, KLRC4, KPTN, KREMEN2, KRT17, KRT5, KRT81, KRTCAP3, LAMB1, LBH, LBX2, LCN10, LCN6, LCNL1, LDB2, LDHAL6B, LDLRAD2, LDLRAP1, LENEP, LGALS9B, LHFPL7, LHX4, LIF, LINGO1, LLGL2, LMAN1L, LMNTD2, LNX1, LOC102724334, LOC730098, LOXHD1, LPA, LPIN3, LRFN5, LRIT2, LRRC1, LRRC20, LRRC3B, LRRC46, LRRC73, LRTM2, LVRN, LYG1, LYNX1, LYRM9, LYZL4, LZTS1, MAFF, MAGEC3, MAGEE1, MAL2, MAMDC4, MAN2A1, MAP10, MAP4K4, MAP7D2, MAS1, MATN3, MCHR1, MCHR2, MCM7, MDGA1, MDH1, MDH1B, MEF2B, MEF2C, MEOX1, MGAM, MGAM2, MGARP, MIA, MICALL2, MID1IP1, MLANA, MLIP, MMP19, MMP28, MOAP1, MPO, MPST, MRC1, MRGPRF, MROH5, MROH6, MRPS6, MS4A14, MSC, MSH4, MST1, MUC5AC, MUC5B, MYBPH, MYCBP, MYH4, MYLK2, MYO18A, MYO18B, MYOT, NAA11, NAP1L2, NAP1L5, NAT16, NCALD, NCR3LG1, NDE1, NEFL, NEFM, NEK10, NELL1, NETO1, NEUROD6, NFKBIA, NGEF, NGFR, NIPAL2, NKAIN4, NKG7, NLRP14, NLRP3, NME1, NME1-NME2, NMNAT2, NMUR2, NOS2, NOXA1, NPAS4, NPC1L1, NPFFR2, NPIPA2, NPIPB8, NPNT, NPPC, NPTX2, NPTXR, NR4A3, NRGN, NRIP2, NRN1, NRP1, NRSN1, NRSN2, NSF, NTSR1, NTSR2, NUDT18, NUP210L, NXPH2, OCA2, ODAD3, OGDHL, OLFM3, OLFM4, OPN3, OPTC, OR10A2, OR10A5, OR1F1, OR4F16, OR4F29, OR4F3, OR7A5, OR7C1, OTOG, OTOGL, OTOL1, OVCA2, OVCH2, OVOL2, OVOL3, P2RX7, PACSIN1, PAH, PAK1, PAK6, PAN2, PAPOLB, PARM1, PARVG, PAX8, PCDH19, PCDH8, PCDHGC5, PCED1B, PCP2, PCP4, PCP4L1, PCSK1, PCSK2, PCYOX1L, PDE10A, PDK4, PDP1, PDYN, PEBP4, PFN2, PGAM1, PHF19, PHYHD1, PHYHIP, PIDD1, PIK3R5, PKM, PLA2G4B, PLCB1, PLK2, PLK4, PLXNB1, PNKD, PNMA2, PNMA3, PNMA5, PNMA6A, POLE, PPAN-P2RY11, PPDPF, PPEF1, PPFIBP2, PPL, PPME1, PPP1R14C, PPP1R2, PPP3CA, PRF1, PRKAR1B, PRKCB, PRKCG, PRKX, PRMT8, PROC, PROK2, PRR36, PRRT2, PRSS35, PRSS37, PRSS48, PRTN3, PSG1, PSG11, PSG3, PSG4, PSG6, PSG7, PSG8, PSG9, PSMA5, PSMC1, PSMC3IP, PTGS2, PTH2R, PTK2B, PTPN5, PTPRN, PTPRO, PTPRQ, PTX3, PVRIG, QDPR, QPCT, QRICH2, RAB3A, RAB42, RAD51AP1, RAD51AP2, RAD52, RAD54L, RAPGEF3, RAPSN, RASL10A, RASL11B, RASSF10, RBAK-RBAKDN, RBFOX1, RBM14, RBM3, RBM48, RBMXL2, RBMXL3, RBP1, RBP4, RCAN2, RCC1, RDH12, RELL2, REM2, RESP18, RFTN2, RFX8, RGCC, RGL3, RGS20, RGS4, RGS7, RHCE, RHEBL1, RIMBP3, RMI2, RNASEH2C, RND1, RND3, RNF128, RNF151, RNF212, ROBO2, RPH3A, RPRML, RSPH4A, RSPO4, RTF1, RTL1, RTN1, RUMY2, S100A16, S100A4, SACK1H, SALL3, SAMD11, SAMHD1, SAP25, SASS6, SCG2, SCG3, SCG5, SCN2A, SCN3B, SCN8A, SDR9C7, SDS, SELE, SELP, SEMA3G, SERHL2, SERPINA5, SERPINB8, SERPINE2, SERPINF1, SERPINF2, SERPINI1, SEZ6L2, SFTPA1, SFTPA2, SGCA, SH2D5, SH2D6, SH2D7, SHC3, SHD, SIGLEC16, SIRAL2, SIRT7, SKOR1, SLC12A1, SLC12A3, SLC16A6, SLC16A9, SLC1A2, SLC25A12, SLC25A48, SLC26A4, SLC30A3, SLC32A1, SLC35G6, SLC38A2, SLC39A11, SLC39A2, SLC4A10, SLC4A2, SLC4A9, SLC5A3, SLC6A17, SLC6A5, SLC6A7, SLC6A9, SLC7A9, SLCO1C1, SLCO2A1, SLCO4A1, SLFNL1, SLN, SLURP1, SMIM10L2A, SMIM10L2B, SMIM24, SMTN, SNAP25, SNCA, SNCB, SNCG, SNRNP48, SNX10, SOHLH1, SORCS1, SOWAHB, SOX18, SPACDR, SPARCL1, SPATA2L, SPATA31H1, SPATC1, SPDEF, SPEF1, SPINK7, SPINT1, SPNS3, SPP1, SPRED3, SPTBN5, SPTSSB, SRRM5, SST, ST6GALNAC5, ST8SIA2, STAB2, STAC2, STARD5, STAT1, STAT4, STBD1, STH, STMN2, STMN3, STON1, STX1A, STX1B, STXBP1, STYK1, SULT1E1, SULT4A1, SUN2, SV2A, SV2B, SVOP, SYCE2, SYN1, SYNPO, SYP, SYT1, SYT10, SYT12, SYT4, SYT5, SYTL1, SYTL2, TAC1, TAC3, TAGLN3, TAMALIN, TARBP1, TAS1R3, TCAP, TCEAL5, TCEAL6, TDRD5, TECTA, TEKT2, TENM2, TESPA1, TFCP2L1, TFEB, TFRC, TGFBR3L, TGM1, TGM5, THRSP, THY1, TIGD3, TINAG, TLDC2, TLR9, TMC6, TMED7-TICAM2, TMEM100, TMEM130, TMEM150C, TMEM59L, TMPRSS5, TNFRSF18, TNN, TOB2, TOP3B, TOX2, TP73, TPBG, TPBGL, TPI1, TRH, TRIB1, TRIM54, TRIP10, TRPA1, TSHR, TSPAN7, TSPYL1, TUBA3D, TUBA4A, TUBB1, TUBB2A, TUBB2B, TUBB3, TUBB4B, TWIST1, UBE2V1, UBLCP1, UBXN10, UCHL1, UCP1, UNC13A, UNC5D, UROC1, USP11, USP17L11, USP17L2, USP17L7, USP17L8, VCAM1, VDAC1, VGF, VIP, VNN1, VSIG8, VSNL1, VSTM2L, VWA5B2, VWF, WASF1, WDR38, WDR88, WEE2, WFIKKN1, WNT1, WNT10B, WSCD1, YWHAG, YWHAH, ZBBX, ZBED6, ZDHHC11, ZDHHC11B, ZDHHC23, ZFR2, ZGLP1, ZMYND12, ZNF441, ZNF449, ZNF488, ZNF652, ZNF692, ZNF750, ZNF98, ZWINT

Column: mmc2.xlsx-GOBP_Reg_Trans_Synaptic_Signal-Gene_Signature_associated_with_Regulation_of_Trans_Synaptic_Signaling_WebGestalt; mmc2.xlsx-GOBP_Reg_Trans_Synaptic_Signal-Unnamed_3; mmc2.xlsx-GOBP_Reg_Trans_Synaptic_Signal-Unnamed_8
Genes (51): ADCYAP1, ARC, BDNF, CACNG3, CACNG8, CAMK2A, CD38, CHRNB2, CLSTN3, CPLX1, CPLX2, CRH, DGKB, DNM1, DRD5, FABP5, GRIN2A, GRM8, MEF2C, NETO1, NPAS4, NPTX2, NPTXR, NRGN, NTSR1, PFN2, PLCB1, PLK2, PRKAR1B, PRKCB, PRKCG, PRRT2, PTGS2, PTK2B, RAB3A, RGS4, SNAP25, SNCG, STX1A, STX1B, STXBP1, SYN1, SYNPO, SYP, SYT1, SYT12, SYT4, TAC1, TUBB2B, UNC13A, YWHAG

Column: mmc2.xlsx-GOBP_Cognition-Gene_Signature_associated_with_Cognition_WebGestalt; mmc2.xlsx-GOBP_Cognition-Unnamed_3; mmc2.xlsx-GOBP_Cognition-Unnamed_8
Genes (26): ARC, BDNF, CBR3, CCK, CHRM1, CHRNB2, CRH, DRD5, GRIN2A, KCNK4, MEF2C, NETO1, NPAS4, NPTX2, NRGN, NTSR1, PLCB1, PLK2, PRKAR1B, PRKCG, PTGS2, SHC3, SNAP25, SYT4, TAC1, VIP

Column: mmc2.xlsx-GOBP_Reg_of_Neurotrans_Levels-Unnamed_1; mmc2.xlsx-GOBP_Reg_of_Neurotrans_Levels-Gene_Signature_associated_with_Regulation_of_Neurotransmitter_Levels_WebGestalt
Genes (41): ASS1, BAAT, CAMK2A, CHRNB2, CPLX1, CPLX2, DOC2A, GAD1, GAD2, GRIN2A, MEF2C, NOS2, NTSR1, PAH, PFN2, PRKCB, PRRT2, PTGS2, PTK2B, PTX3, RAB3A, RGS4, SDS, SLC1A2, SLC32A1, SLC6A5, SNAP25, SNCG, STX1A, STX1B, STXBP1, SV2A, SYN1, SYP, SYT1, SYT10, SYT12, SYT4, SYT5, TRH, UNC13A

Column: mmc2.xlsx-GOBP_Reg_of_Neurotrans_Levels-PreRanked_GSEA_Results
Genes (41): ASS1, BAAT, CAMK2A, CHRNB2, CPLX1, CPLX2, DOC2A, GAD1, GAD2, GRIN2A, MEF2C, NOS2, NTSR1, PAH, PFN2, PRKCB, PRKCG, PRRT2, PTGS2, PTK2B, PTX3, RAB3A, RGS4, SDS, SLC1A2, SLC32A1, SLC6A5, SNAP25, SNCG, STX1B, STXBP1, SV2A, SYN1, SYP, SYT1, SYT10, SYT12, SYT4, SYT5, TRH, UNC13A

Column: mmc2.xlsx-GOBP_Humoral_Immune_Response-Unnamed_1; mmc2.xlsx-GOBP_Humoral_Immune_Response-Gene_Signature_associated_with_Humoral_Immune_Response_WebGestalt; mmc2.xlsx-GOBP_Humoral_Immune_Response-Unnamed_8
Genes (6): CXCL10, CXCL11, DEFA1, DEFA3, ELANE, PRTN3

Column: mmc2.xlsx-GOBP_Res_to_Mol_of_Bacteria_Ori-Unnamed_1; mmc2.xlsx-GOBP_Res_to_Mol_of_Bacteria_Ori-Unnamed_4; mmc2.xlsx-GOBP_Res_to_Mol_of_Bacteria_Ori-PreRanked_GSEA_Results
Genes (13): CITED1, CSF3, CXCL10, CXCL11, DEFA1, DEFA3, ELANE, MPO, NOS2, SELE, SELP, TAC1, VCAM1

Column: mmc2.xlsx-GOBP_Reg_of_Ion_Transmem_Transp-Unnamed_1; mmc2.xlsx-GOBP_Reg_of_Ion_Transmem_Transp-Unnamed_3; mmc2.xlsx-GOBP_Reg_of_Ion_Transmem_Transp-Unnamed_8
Genes (29): ARC, CACNG1, CACNG3, CACNG8, CRH, CXCL10, CXCL11, FXYD7, GJA5, HCN1, HPCA, KCNB2, KCNE5, KCNF1, KCNJ4, KCNK4, KCNQ5, KCNS1, KCNS2, KCNV1, MEF2C, NETO1, NTSR1, PTK2B, REM2, RGS4, SCN3B, SLN, TWIST1

Column: mmc2.xlsx-GOBP_Defense_Resp_to_other_Orga-Gene_Signature_asssociated_with_Defense_Response_to_Other_Organisms_WebGestalt; mmc2.xlsx-GOBP_Defense_Resp_to_other_Orga-Unnamed_3; mmc2.xlsx-GOBP_Defense_Resp_to_other_Orga-Unnamed_10
Genes (10): CXCL10, DEFA1, DEFA3, ELANE, IFNL1, IL33, MPO, NOS2, SELP, VGF

Column: mmc2.xlsx-GPCC_Axon_Part-Unnamed_1; mmc2.xlsx-GPCC_Axon_Part-Unnamed_3; mmc2.xlsx-GPCC_Axon_Part-Unnamed_8
Genes (48): ACTG1, ADCYAP1, AP1S1, BASP1, CCK, CDK5R2, CHRM1, CHRM3, CPLX1, CPLX2, CRH, DLG3, DNM1, GAD1, GAP43, GOT1, GPM6A, NEFL, NGEF, NPTX2, NPTXR, NRP1, NRSN1, NTSR1, PACSIN1, PRKCB, PRKCG, PRRT2, PTK2B, PTPRN, PTPRO, RAB3A, ROBO2, SCN2A, SCN8A, SERPINF1, SLC1A2, SLC32A1, SNAP25, SNCA, STMN2, STMN3, SYP, TENM2, THY1, TNN, UCHL1, UNC13A

Column: mmc2.xlsx-GOCC_Vesicle_Lumen-Unnamed_1; mmc2.xlsx-GOCC_Vesicle_Lumen-Unnamed_3; mmc2.xlsx-GOCC_Vesicle_Lumen-Unnamed_9
Genes (8): ALB, DEFA1, DEFA3, ELANE, MPO, OLFM4, PCSK1, PRTN3

Column: mmc2.xlsx-GOCC_Vacuolar_Lumen-Unnamed_1; mmc2.xlsx-GOCC_Vacuolar_Lumen-Unnamed_3; mmc2.xlsx-GOCC_Vacuolar_Lumen-Unnamed_10
Genes (5): DEFA1, DEFA3, ELANE, MPO, PRTN3

Column: mmc2.xlsx-GOCC_Golgi_Lumen-Unnamed_1; mmc2.xlsx-GOCC_Golgi_Lumen-Unnamed_3; mmc2.xlsx-GOCC_Golgi_Lumen-Unnamed_9
Genes (5): DEFA1, DEFA3, MUC5AC, MUC5B, WNT1

Column: mmc2.xlsx-GOBP_Hormone_Transport-Unnamed_1; mmc2.xlsx-GOBP_Hormone_Transport-Unnamed_3; mmc2.xlsx-GOBP_Hormone_Transport-PreRanked_GSEA_Results
Genes (14): ADCYAP1, CARTPT, CD38, CPLX1, CRH, CRYM, INHA, LIF, NOS2, SNAP25, TAC1, VGF, VIP, VSNL1

Column: mmc2.xlsx-GOMF_Receptor_Ligand_Activity-Gene_Signature_associated_with_Receptor_Ligand_Activity_WebGestalt; mmc2.xlsx-GOMF_Receptor_Ligand_Activity-Unnamed_3; mmc2.xlsx-GOMF_Receptor_Ligand_Activity-Unnamed_10
Genes (20): ADCYAP1, BDNF, BTC, CARTPT, CHGB, CRH, CSF3, CXCL10, CXCL11, IFNL1, IL1A, IL33, INHA, LIF, SCG2, SEMA3G, SST, VGF, VIP, WNT1

Column: mmc2.xlsx-GOMF_Metal_Ion_Transmem_Transpo-Unnamed_1; mmc2.xlsx-GOMF_Metal_Ion_Transmem_Transpo-Unnamed_3; mmc2.xlsx-GOMF_Metal_Ion_Transmem_Transpo-Unnamed_9
Genes (32): ANXA6, ATP1A3, ATP2B2, ATP2B3, CACNB1, CACNG1, CACNG3, CACNG8, GRIN2A, HCN1, KCNB2, KCNE5, KCNF1, KCNJ4, KCNK4, KCNQ5, KCNS1, KCNS2, KCNV1, NIPAL2, SCN2A, SCN3B, SLC1A2, SLC30A3, SLC39A2, SLC4A10, SLC6A17, SLC6A5, SLC6A7, SNAP25, TFRC, TRPA1

Column: mmc2.xlsx-GOMF_DNA_Binding_Transcript_Rep-Unnamed_1; mmc2.xlsx-GOMF_DNA_Binding_Transcript_Rep-Unnamed_3; mmc2.xlsx-GOMF_DNA_Binding_Transcript_Rep-Unnamed_11
Genes (5): DLX4, HES5, MSC, OVOL2, SPDEF

Column: mmc2.xlsx-GOMF_G_Protein_Coup_Recept_Bind-Unnamed_1; mmc2.xlsx-GOMF_G_Protein_Coup_Recept_Bind-Unnamed_3; mmc2.xlsx-GOMF_G_Protein_Coup_Recept_Bind-Unnamed_10
Genes (7): ADCYAP1, CCKBR, CRH, CXCL10, CXCL11, TAC1, WNT1

Column: mmc2.xlsx-GOMF_SNARE_Binding-Gene_Signature_associated_with_SNARE_Binding_WebGestalt; mmc2.xlsx-GOMF_SNARE_Binding-Unnamed_3; mmc2.xlsx-GOMF_SNARE_Binding-Unnamed_10
Genes (14): CPLX1, CPLX2, EXOC3L1, NSF, PRRT2, SNAP25, STX1A, STX1B, SYT1, SYT10, SYT12, SYT4, SYT5, UNC13A

Column: mmc2.xlsx-GOMF_Potassium_Ion_Transport-Gene_Signature_associated_with_Potassium_Ion_Transport_WebGestalt; mmc2.xlsx-GOMF_Potassium_Ion_Transport-Unnamed_3; mmc2.xlsx-GOMF_Potassium_Ion_Transport-Unnamed_8
Genes (19): ADCYAP1, ATP1A3, GJA5, HCN1, KCNB2, KCNE5, KCNF1, KCNJ4, KCNK4, KCNQ5, KCNS1, KCNS2, KCNV1, NETO1, NSF, PTK2B, RGS4, SNAP25, VIP

Column: mmc2.xlsx-GOCC_Glutamatergic_Synapse-Gene_Signature_associated_with_Glutamatergic_Synapse_WebGestalt; mmc2.xlsx-GOCC_Glutamatergic_Synapse-Unnamed_3; mmc2.xlsx-GOCC_Glutamatergic_Synapse-Unnamed_9
Genes (43): ACTC1, ADGRA1, ARC, ATP2B2, ATP2B3, CACNG3, CALY, CHRM1, CHRM3, CLSTN3, CPLX1, CPLX2, DGKB, DNM1, DRP2, GRIN2A, HPCA, LRFN5, NETO1, NPTX2, NPTXR, NRGN, NRP1, PCDH8, PFN2, PLCB1, PRKAR1B, PTK2B, PTPRO, SCN2A, SLC1A2, SLC30A3, SLC6A17, SNAP25, SPARCL1, STX1A, STXBP1, SV2A, SYNPO, SYT1, SYT4, TAMALIN, UNC13A

Column: mmc2.xlsx-GOCC_Primary_Lysosome-Gene_Signature_associated_with_Primary_Lysosome_WebGestalt; mmc2.xlsx-GOCC_Primary_Lysosome-Unnamed_3; mmc2.xlsx-GOCC_Primary_Lysosome-Unnamed_9
Genes (6): DEFA1, DEFA3, ELANE, MPO, OLFM4, PRTN3

Column: mmc2.xlsx-GOCC_Neuron_to_Neuron_Synapse-Unnamed_1; mmc2.xlsx-GOCC_Neuron_to_Neuron_Synapse-Gene_Signature_associated_with_Neuron_to_Neuron_Synapse; mmc2.xlsx-GOCC_Neuron_to_Neuron_Synapse-Unnamed_8
Genes (36): ADGRA1, ARC, ATP2B2, CABP1, CACNG3, CACNG8, CAMK2A, CAP2, CHRM1, CHRM3, CLSTN3, DLGAP1, DNM1, DRP2, FABP5, GAP43, GNG3, GRIN2A, LRFN5, LZTS1, NETO1, NRGN, NSF, NTSR1, PRKAR1B, PRKCG, PRRT2, PTK2B, PTPRO, SH2D5, SLC30A3, STX1A, SYN1, SYNPO, SYT1, TAMALIN

Column: mmc2.xlsx-GOCC_Presynapse-Unnamed_1; mmc2.xlsx-GOCC_Presynapse-Unnamed_3; mmc2.xlsx-GOCC_Presynapse-Unnamed_9
Genes (55): ACTG1, ADCYAP1, AP1S1, ATP2B2, ATP2B3, BDNF, CCK, CHRM1, CHRM3, CHRNB2, CPLX1, CPLX2, DNM1, DOC2A, GAD1, GAD2, GOT1, GRIN2A, GRM8, ICA1, NEFL, NTSR1, PACSIN1, PCDH8, PFN2, PRKCB, PRKCG, PRRT2, PTPRN, RAB3A, RPH3A, SCN2A, SLC1A2, SLC30A3, SLC32A1, SLC6A17, SLC6A5, SNAP25, SNCB, STX1A, STX1B, STXBP1, SV2A, SV2B, SVOP, SYN1, SYP, SYT1, SYT10, SYT12, SYT4, SYT5, TNN, UNC13A, YWHAG

Column: mmc2.xlsx-GOCC_Transport_Vesicle-Unnamed_1; mmc2.xlsx-GOCC_Transport_Vesicle-Unnamed_3
Genes (40): AP1S1, BDNF, DNM1, DOC2A, EXOC3L1, GAD2, GRIN2A, ICA1, IGF1, IL33, NCALD, NRGN, NRSN1, NRSN2, PCSK1, PCSK2, PRRT2, PTPRN, RAB3A, RPH3A, SCG3, SLC30A3, SLC32A1, SLC6A17, SNAP25, STX1A, STX1B, SV2A, SV2B, SVOP, SYN1, SYP, SYT1, SYT10, SYT12, SYT4, SYT5, SYTL2, UNC13A, VGF

Column: mmc2.xlsx-GOCC_Transport_Vesicle-Unnamed_8
Genes (50): ACTG1, AP1S1, ATP2B2, ATP2B3, BDNF, CHRM3, CHRNB2, DNM1, DOC2A, EXOC3L1, GAD2, GRIN2A, ICA1, IGF1, IL33, NCALD, NRGN, NRSN1, NRSN2, PCSK1, PCSK2, PFN2, PRKCB, PRRT2, PTPRN, RAB3A, RPH3A, SCG3, SCN2A, SLC30A3, SLC32A1, SLC6A17, SNAP25, STX1A, STX1B, STXBP1, SV2A, SV2B, SVOP, SYN1, SYP, SYT1, SYT10, SYT12, SYT4, SYT5, SYTL2, UNC13A, VGF, YWHAG

Column: mmc2.xlsx-GOCC_Synaptic_Membrane-Unnamed_1; mmc2.xlsx-GOCC_Synaptic_Membrane-Unnamed_3; mmc2.xlsx-GOCC_Synaptic_Membrane-Unnamed_8
Genes (47): ARC, ATP2B2, CABP1, CACNG3, CACNG8, CAMK2A, CHRM1, CHRM3, CHRM4, CHRNB2, CLSTN3, DLGAP1, DNM1, DRP2, FABP5, GABBR2, GABRA1, GABRG2, GAD2, GRIA3, GRIN2A, GRM8, KCNJ4, LRFN5, LZTS1, MAGEE1, NETO1, NRGN, NRP1, PCDH8, PRKCG, PRRT2, PTPRO, SCN2A, SH2D5, SLC1A2, SLC6A5, SNAP25, STX1A, STX1B, STXBP1, SYNPO, SYP, SYT1, TAMALIN, TENM2, UNC13A

Column: mmc2.xlsx-PreRanked_GESA_APP_Interactions-Unnamed_2
Genes (29): ACAN, ADCYAP1, CAMK2A, CDKN2C, CNTF, CRYAB, DUSP6, HSPB2, ICAM5, INA, LDHAL6B, LDLRAP1, LINGO1, MGARP, NGFR, PGAM1, PPP1R2, PTK2B, SHC3, SNCA, SNCB, SST, STH, STXBP1, SYP, THY1, TUBA4A, UCHL1, WNT10B
